Source: Rummagene, which extracts columns of genes from supplementary tables. Genes are given as human symbols even where the study used another organism, and not in the table's order.

Genes (5): CTDSP2 GDF5 MAP2K1 MAP2K2 MATN3
Column: pgen.1003820.s023.pdf-8-Unnamed_0
Caption: alpha domain that is most similar to the MAT1-1-1 protein of T. melanosporum [58] (**Table S7**)  Mating type, pheromone, pheromone receptor, pheromone-processing, and signal transduction genes, and homologs to developmental genes in P. confluens. A. Genes within or adjacent to the mating type loci. Genes that are upregulated at least two-fold in both classic (C) and LOX (L) analysis in the conditions investigated are given in bold red. B. Putative pheromone processing proteins. Genes that are upregulated at least two-fold in both classic (C) and LOX (L) analysis in the conditions investigated are given in bold red. C. Putative proteins of the pheromone response pathway. Genes that are upregulated at least two-fold in both classic (C) and LOX (L) analysis in the conditions investigated are given in bold red. D. Putative MAP kinase modules. E. P. confluens homologs to developmental proteins from S. macrospora.(PDF)  Click here for additional data file

Paper: PMC3778014
